Paper: PMC9790160
Source: Rummagene, which extracts columns of genes from supplementary tables. Genes are given as human symbols even where the study used another organism, and not in the table's order.

Column: jaa-15-1805.nxml--Receptor
Caption: **Table 1**  Detailed Table of Chemokines and ReceptorsCCR1CCR2CCR3CCR4CCR5CCR6CCR7CCR8CXCR1CXCR2CXCR3CXCR4CXCR5CXCR6
Genes (14): CCR4, CCR5, CXCR3, CXCR5, CCR3, CCR7, CXCR4, CXCR2, CXCR6, CXCR1, CCR1, CCR8, CCR2, CCR6
